Paper: PMC3319439
Source: Rummagene, which extracts columns of genes from supplementary tables. Genes are given as human symbols even where the study used another organism, and not in the table's order.

Column: v1.xml-Table_2-Gene_s_of_interest_within_ornear_associated_interval
Genes (22): LDLR, ABO, APOE, CXCL12, UBE2Z, SH2B3, TCF21, LPA, PLPP3, LIPA, TRIB1, SMG6, PDGFD, HHIPL1, JCAD, ADAMTS7, ANKS1A, MRAS, ZC3HC1, MIA3, PCSK9, PHACTR1
